Paper: PMC10671745
Source: Rummagene, which extracts columns of genes from supplementary tables. Genes are given as human symbols even where the study used another organism, and not in the table's order.

Column: genes-14-02042.nxml--Unnamed_0
Caption: carried the same variant while some carried multiple variants and were considered genotype-positive (G+) (**Table 3**)  Genetic findings in 176 Russian unrelated HCM patientsGenotype-positive subjects, n (%)Sarcomere-positive subjects, n (%)VUS only subjects, n (%)At least one P/LP/VUS-LP variant, n (%)MYBPC3-truncating/non-truncating-p.Q1233*MYH7TPM1TNNT2TNNI3MYL2MYL3ACTC1TNNC1FLNC-FLNC onlyALPK3TRIM63Multiple P/LP/VUS-LP variants, n (%)-Sarcomeric multiple variants only
Genes (12): TNNC1, TPM1, ACTC1, MYL3, TNNT2, FLNC, TNNI3, MYH7, MYBPC3, MYL2, TRIM63, ALPK3
